Paper: PMC8124311
Source: Rummagene, which extracts columns of genes from supplementary tables. Genes are given as human symbols even where the study used another organism, and not in the table's order.

Column: jcm-10-01978.nxml--Growth_Factors; jcm-10-01978.nxml--Correlating_GF_with; jcm-10-01978.nxml--Growth_Factors_Chemokines; jcm-10-01978.nxml--Growth_Factors_Chemokine
Caption: (Figure 3). In addition, the log transformed PCA data did not reveal significant correlations (**Table 5**)  Log transformed data analysis of all growth factors/chemokines in liver tissueSDF-1α/CXCL12FGF2VEGF-APDGF-bbLIFGM-CSFBDNFVEGF-DBeta-NGFEGFPIGF-1SCFIL-7
Genes (8): BDNF, FGF2, EGF, LIF, NGF, IL7, KITLG, VEGFD
